Gene lists read by software from the paper's tables and supplementary files (Rummagene). Names were converted to human gene symbols, whatever the organism studied; row order is not kept.

Genes (6): AMER1 DPP3 MCM3 PALB2 PGAM2 PSMD10
Column: v1.xml-Table_4-Protein_name_and_symbol

Paper: PMC7732858
